Source: Rummagene, which extracts columns of genes from supplementary tables. Genes are given as human symbols even where the study used another organism, and not in the table's order.

Genes (20): TMEM18 PTER PRL KCTD15 FAIM2 RASAL2 NEGR1 GNPDA2 DGKG NPC1 SEC16B MTCH2 FTO BCDIN3D BDNF INSIG2 TRA2B ETV5 PCSK1 CHST8
Column: v1.xml-Table_4-Gene

Paper: PMC7229868
